Source: Rummagene, which extracts columns of genes from supplementary tables. Genes are given as human symbols even where the study used another organism, and not in the table's order.

Genes (661): DLD CYCS BID ALDH7A1 MRPL13 MPC1 SDHA IDH1 TIMM8A MTFMT HTRA2 CYB5R3 MSRB2 MRPS5 TIMM10 MRPS12 FUNDC2 CYP24A1 MRPL4 LARS2 POLG MLYCD UQCR10 CARS2 NFU1 NADK2 MRPL11 MRPL41 COX6B2 HSD17B4 MRPL45 ACAT1 TIMM17B TIMM22 CS GADD45GIP1 MRPS16 MRPL15 HCCS CEP89 TSPO ACOX3 NDUFB11 TIMM13 ACOT13 MRPS18A COX15 MTHFD1L TXNRD1 MLH1 GRHPR ACADVL MRPS28 HK2 HSPA9 MICU1 ABCB8 NDUFA2 MAOB GPX4 KIF1B COX7A1 SIRT4 CRAT COMT MOCS1 BCS1L MRPL49 SIRT3 ACAA2 MTIF3 ATP5F1B LIAS DNAJC19 IMMT MRPL43 ELAC2 LYRM4 AIFM2 PAICS FASTKD2 MRPS23 METTL17 ACO2 MTO1 ATP5PF FIS1 TMEM177 GFM2 CA5A PTS MCAT GLS COQ5 PRDX6 MRPL33 NDUFB6 COQ2 NDUFAB1 MTRFR HADHB IBA57 SDHC TST FTH1 SLC25A3 CISD2 CLPB DNM1L MPV17 PHB2 TRUB2 UCP2 COQ10B SARDH AARS2 SELENOO MGST3 AIFM1 COQ4 FHIT NDUFB9 FARS2 AGXT ECI1 BCL2L1 OPA1 AUH COQ8A MRPL36 COX6B1 MRPL28 TMEM70 GSTK1 MRPL55 ALAS2 COA6 MDH2 GFER ATP5F1A MRPS25 MTHFD2 ETHE1 DCAKD AFG3L2 MRPL35 THG1L RARS1 ATP5IF1 TKT CMPK2 GPD2 AHCYL1 PC NDUFB4 FDXR UQCRFS1 DNAJC15 UQCRC2 MRM3 LDHD COQ6 IDH2 ETFA SUCLG2 SND1 PTGES2 HSPD1 CPT1A ETFRF1 ATP5MC3 CLPX ATP5MG DTYMK SLC25A4 SCO2 NDUFV2 MRPL44 NDUFB1 ERAL1 TIMM21 MRPL12 CYB5B IDH3G GLRX2 DECR1 COX5B LDHAL6B CHCHD3 ABAT SMDT1 MRPL58 ISCA1 MRPL39 PTRH2 HMGCS2 IDI1 PEX11B PCCB TARS1 MRPS11 NDUFA13 SDHD SAMM50 NDUFA10 PMPCA ETFB CPOX NTHL1 CPT2 COX6A2 SOD1 NDUFB10 NDUFB3 COX6A1 MRPS18B MICOS13 GDAP1 MRPL2 CYP11A1 NSUN4 MMUT RPS18 MRPS30 GLYAT BAD GATM MCCC1 OXLD1 ALDH3A2 ATP5F1C NIT2 DHX30 MRPL34 ME1 TMEM126A DBI DIABLO TIMM23 ACLY ACACB MRM1 NGRN ME2 BNIP3 MAOA CHCHD7 MRPS7 GLRX5 TIMM8B NME3 ATP5F1E BAX COX17 PSTK ABCB7 MAVS HINT1 ACAD9 MRPS35 ACSL4 SLC25A13 CCT7 IDH3A MRPL51 CBR3 DAP3 RAB35 UQCR11 GCDH MRPL46 PRDX2 TIMMDC1 TRIAP1 STAR MRPL40 ATPAF1 MICOS10 TMEM11 MICU2 UQCRQ PTPN4 NIPSNAP2 SFXN3 CYP27B1 COX7B FOXRED1 ACACA NDUFA9 ALDH1L2 PPA2 FECH NME4 HK1 PDHB MFN2 OGDH RPL10A MTIF2 C1QBP GFM1 ISCA2 ACAA1 PIF1 DLAT AK3 TIMM44 ISCU CHCHD6 SURF1 SDSL COX4I1 TMEM126B MRPL21 NMNAT3 MRPS10 AK2 COX8A PPIF HAO2 ECHDC2 NIPSNAP3A MRPL19 ACOX1 PDHX ACADL RPS15A EEFSEC COX6C SHMT2 NLRX1 PHB1 PDHA2 COX19 NDUFA5 MRPL52 LONP1 PACSIN2 MRPS27 KARS1 MRPL17 ECHDC1 ATP5PD BCL2 GRPEL1 SPR FAHD1 TOMM5 LDHB NDUFB5 MRPL23 TMBIM4 DNAJA3 PDHA1 TUFM SFXN1 ACSM1 AKR1B10 CLPP ATIC HIBADH NDUFA11 LRPPRC DHODH COX4I2 MCEE RPL34 PITRM1 SPTLC2 YARS2 OTC IDH3B RHOT2 NDUFA1 HADH MFN1 PTCD3 ETFDH PDSS1 TUBB3 CYB5A ATP5MC2 TXNRD2 RPL35A MRPL48 GK VDAC3 NDUFAF3 MDH1 CAT BCKDHB ATPAF2 COX7A2L COA1 NDUFS2 CYC1 ALDH1L1 OXSM MALSU1 SLC25A19 GLYCTK NDUFV1 MRPL22 MRPL16 TIMM9 SSBP1 MRPL32 TACO1 MRPS2 MMADHC ENDOG NDUFAF5 SCP2 NNT MRPL57 SLC25A17 MCUR1 PABPC5 COQ8B BCKDHA PRORP NT5M TRMT11 TOMM40 NDUFA8 LYRM7 ACSM2A CHCHD2 ATP5PO UQCRC1 DNAJC11 MRPL24 TOMM20 DHCR24 DUT WARS2 VDAC1 COQ3 PINK1 NDUFV3 CPS1 GTPBP10 GUK1 COXFA4 GPX1 ALDH9A1 MRPL9 COA5 TMEM65 ALKBH1 MMAB TIMM50 SDHAF2 PHYH P4HB ALDH6A1 CYP11B2 NDUFA7 TRMT1 FAM162A EHHADH PUS1 MRPS6 GLUD1 MUL1 AIFM3 MRPS33 MRPL1 HADHA LETM1 COQ9 DNAJC4 MTX1 NDUFAF2 PAM16 MRPL14 PCCA SLC25A31 STOML2 GCAT TIMM17A OAT ACSS3 CMC2 CHCHD4 FH ALAS1 AMT PMAIP1 NDUFB8 PARK7 BCAT2 HIBCH UCP3 SLC25A47 GRPEL2 GAPDH NDUFS3 PNPT1 MRPL30 NDUFAF1 TOP1MT ACSS1 MRPS15 BNIP3L ATP5PB HSPE1 OGDHL GTPBP3 ACADS SDHAF1 FKBP8 YME1L1 AK4 TCIRG1 HMBS MTHFD1 NDUFA6 FUNDC1 PET100 DGUOK TFAM MRPS9 QDPR CCDC90B PRDX5 MFF ATP5ME FDPS NDUFAF6 COASY TOP3A HSCB L2HGDH MRPL37 ATP5MJ MRPS34 UQCRB MRPL47 VARS2 SIRT5 MRPL3 PDK4 ABCB6 TRAP1 NDUFS4 DEPP1 COX7C NDUFS7 MSRA LYRM2 CISD1 TFB1M POLRMT ECHS1 ATP5MC1 FXN MTCH1 EPHX2 BOLA3 SUCLA2 PICK1 ALDH1B1 ECI2 DHTKD1 RPUSD3 ABCD3 FPGS MECR ACO1 SLC25A10 MRPS22 NUDT13 SARS2 ACADSB DNA2 GPI MPC2 MRPS18C ATP5MK NDUFS1 TXN2 RARS2 ALDH18A1 IVD ABCF2 SUCLG1 SLC25A5 CMC1 PDSS2 FASN MRPL54 BAK1 MRPL38 GOT2 NDUFA12 ACADM OXA1L MRPS26 SCO1 NUDT6 PRDX4 VDAC2 OXCT1 TOMM22 NDUFB2 TXNDC12 NDUFS6 DDX28 SHMT1 NDUFB7 OBSCN TOMM40L ARG2 AGXT2 MRPS31 MTHFD2L SLC25A11 PMPCB HMGCL TFB2M DCXR TIMM10B BCL2L2 ECSIT NSUN3 ALDH5A1 DBT COX10 NDUFAF4 KGD4 HTATIP2 DELE1 TSFM RPS14 MRPL20 SDHB GSTO1 MRPL10 NARS2 SOD2 HOGA1 COX5A PARL FDX1 MRPL42 MRPL27 ATP5F1D PRDX3 NDUFA3 DMAC2L MTG2 NME6 SQOR MRPS14 SLC25A6 HSD17B10 UCP1 ATP5MF TPI1 MRPL18
Column: pone.0224632.s021.xlsx-Sheet1-Unnamed_1
Caption: number of their immediate neighbours—including the extent of DEGs among them—could be found in **S3 Table**  Number of neighbours for all mitochondrial PPI network proteins.The table shows the number of first neighbours, the number of DEGs and number of up/down regulated DEGs among the first neighbours.(XLSX)  Click here for additional data file

Genes (77): C15orf61 NUCB2 ACSM5 PDPR LAP3 SLC25A27 COX11 AGMAT CRY1 FASTKD1 MTRF1 MYG1 OCIAD2 HINT2 DMGDH GSR NCOA4 IFI27 SLC16A7 AKAP1 ACSL1 APOOL KMO NUBPL DNLZ ADCK2 GCSH MGME1 GOLPH3 LYRM1 MCUB PDP1 COX18 METTL8 CRYZ PRXL2A AKAP10 RAB24 EFHD1 LYPLA1 ANGEL2 IMMP2L STOM COX14 TRNT1 SLC30A6 SLC25A24 GPAM BCL2L13 THEM4 HEMK1 FBXL4 SLC25A37 SERAC1 PDK1 METTL5 CHPT1 SETD9 ADHFE1 SLC30A9 COXFA4L3 ACOT7 SLC25A34 SLC25A33 MSRB3 HSDL2 MGST1 ABCA9 OSBPL1A CASP8 DHRS1 REXO2 NCEH1 OXR1 PLGRKT NDUFC1 PRELID1
Column: pone.0224632.s020.xlsx-Sheet1-Gene
Caption: not part of the network, were also differentially expressed in at least one dataset (**S2 Table**)  The number of microarray datasets in which, the MitoCarta genes, which are not part of the network, were differentially expressed.(XLSX)  Click here for additional data file

Genes (128): MGST3 FTH1 FIS1 PRDX5 DGUOK AK3 DCXR BNIP3 FASN COXFA4 ECI2 PDK4 MRPS6 TRMT11 LYRM7 SCO2 NDUFB7 PMAIP1 ALDH1L2 NGRN ACAT1 DNAJC4 P4HB AK4 CYB5A PITRM1 NDUFB9 GPX4 COX6A1 PRDX4 MTX1 ALDH18A1 NDUFS4 TUBB3 ALAS1 PHYH ATPAF1 HSPD1 IDH2 DEPP1 CHCHD7 FUNDC2 MDH1 NDUFB4 BCL2L1 ATP5F1E SUCLA2 PACSIN2 SLC25A13 ECI1 ME2 AKR1B10 TSPO TXNDC12 GLYAT SLC25A19 SHMT2 QDPR SQOR ALDH3A2 CHCHD2 CMPK2 NMNAT3 ACADL COX15 DMAC2L ALDH6A1 ATP5MC3 SLC25A6 GSTO1 UCP2 BCL2 MALSU1 DLD MCCC1 GATM MPV17 ISCA1 OXLD1 ACACB ME1 PPIF GRPEL1 NDUFB6 LYRM4 BAX SLC25A5 TCIRG1 WARS2 MAOA ACADSB HSPA9 OXCT1 DHCR24 GUK1 ECHDC2 KIF1B RPL35A PINK1 GPX1 MRPS18C MPC1 CISD2 MRPL33 HOGA1 MRPL40 HADH DNAJC19 COQ10B TOMM20 CYB5R3 COX7A1 NADK2 UQCR11 COMT SOD1 MRPL39 TKT YME1L1 HTRA2 DNAJC15 CAT MTHFD2 SFXN1 ETHE1 MRPS28 UQCRFS1 MAOB
Column: pone.0224632.s019.xls-Sheet1-Gene
Caption: were found to be differentially expressed in at least one RA synovial microarray dataset (**S1 Table**)  The number of microarray datasets in which the mitochondrial PPI network genes were differentially expressed.(XLS)  Click here for additional data file

Paper: PMC6839853
